Paper: PMC8664386
Source: Rummagene, which extracts columns of genes from supplementary tables. Genes are given as human symbols even where the study used another organism, and not in the table's order.

Column: pgen.1009588.s014.xlsx-S1D_CAST-unique_Sex-biased_PCGs-Unnamed_1
Caption: lncRNA genes showed significant liver sex-bias in one or more strains (Fig 1A and **S1 Table**)  Strain-shared and strain-unique (strain-specific) sex-biased genes.Included are genes that are sex-biased in both B6 and CAST (sheets A and B), and genes that are sex-biased only in B6 (sheet C for PCGs, sheet E for lncRNAs) or only in CAST (sheet D for PCGs, sheet F for lncRNAs).(XLSX)  Click here for additional data file
Genes (5): C3, C4A, C6, C5, C2
